Paper: PMC4648246
Gene lists read by software from the paper's tables and supplementary files (Rummagene). Names were converted to human gene symbols, whatever the organism studied; row order is not kept.

Column: v1.xml-Table_1-Gene_s
Genes (21): PRKAR1A NR5A1 FGFR4 MEN1 RB1 PRKACA CDKN1C CACNA1D MED12 GNAS CTNNB1 TP53 TERT WNT4 ZNRF3 DAXX KCNJ5 FGFR1 APC AAAS ARMC5
